Paper: PMC9462495
Source: Rummagene, which extracts columns of genes from supplementary tables. Genes are given as human symbols even where the study used another organism, and not in the table's order.

Column: jciinsight-7-148717-s020.xlsx-Sheet1-Unnamed_2
Caption: Supplemental data set 3
Genes (88): ALK ARAF ATR BLK BRAF BTK CDK10 CDK14 CDK15 CDK17 CDK2 CDK3 CDK4 CDK5 CDK6 CDK7 CDK9 CDKL1 CDKL2 CDKL5 CHEK1 CHEK2 COQ8A CSK DAPK1 DAPK2 DAPK3 DCLK1 DDR1 DYRK1A EGFR ERBB2 ERBB3 ERBB4 FGFR1 FGFR2 FGFR3 FGFR4 FLT1 FLT3 FLT4 FRK HCK IGF1R INSRR ITK JAK2 JAK3 KDR LTK MAPK1 MAPK10 MAPK14 MAPK15 MAPK3 MAPK7 MAPK8 MAPK9 MAPKAPK2 MAPKAPK3 MATK NTRK1 NTRK2 NTRK3 PAK1 PKD1 PRKG1 PRKG2 PRKX PTK2 PTK2B RAF1 ROCK1 ROCK2 RPS6KA2 RPS6KA3 RPS6KA4 RPS6KA5 RPS6KL1 RYK SGK1 SGK2 TBK1 TEC TEX14 TXK YES1 ZAP70

Column: jciinsight-7-148717-s020.xlsx-Sheet1-Unnamed_7
Caption: Supplemental data set 3
Genes (84): ALK ARAF ATR BLK BRAF BTK CDK10 CDK14 CDK15 CDK17 CDK2 CDK3 CDK4 CDK5 CDK6 CDK7 CDK9 CDKL1 CDKL2 CDKL5 CHEK1 CHEK2 COQ8A CSK DAPK1 DAPK2 DAPK3 DDR1 EGFR ERBB2 ERBB3 ERBB4 FGFR1 FGFR2 FGFR3 FGFR4 FLT1 FLT3 FLT4 FRK HCK IGF1R INSRR ITK JAK2 JAK3 KDR LTK MAPK1 MAPK10 MAPK14 MAPK15 MAPK3 MAPK7 MAPK8 MAPK9 MAPKAPK2 MAPKAPK3 MATK NTRK1 NTRK2 NTRK3 PAK1 PKD1 PRKG1 PRKG2 PRKX PTK2 PTK2B RAF1 ROCK1 ROCK2 RPS6KA2 RPS6KA3 RPS6KA5 RPS6KL1 RYK SGK2 TBK1 TEC TEX14 TXK YES1 ZAP70

Column: jciinsight-7-148717-s020.xlsx-Sheet1-Unnamed_12
Caption: Supplemental data set 3
Genes (84): ALK ARAF ATR BLK BRAF BTK CDK10 CDK14 CDK15 CDK17 CDK2 CDK3 CDK4 CDK5 CDK6 CDK7 CDK9 CDKL1 CDKL2 CDKL5 CHEK1 CHEK2 COQ8A CSK DAPK1 DAPK2 DAPK3 DDR1 DYRK1A EGFR ERBB2 ERBB3 ERBB4 FGFR1 FGFR2 FGFR3 FGFR4 FLT1 FLT3 FLT4 FRK HCK IGF1R INSRR ITK JAK2 KDR LTK MAPK1 MAPK10 MAPK14 MAPK15 MAPK3 MAPK7 MAPK8 MAPK9 MAPKAPK2 MAPKAPK3 MATK NTRK1 NTRK2 NTRK3 PAK1 PKD1 PRKG1 PRKG2 PRKX PTK2 PTK2B RAF1 ROCK1 ROCK2 RPS6KA2 RPS6KA3 RPS6KA5 RPS6KL1 RYK SGK2 TBK1 TEC TEX14 TXK YES1 ZAP70

Column: jciinsight-7-148717-s020.xlsx-Sheet1-Unnamed_17
Caption: Supplemental data set 3
Genes (83): ALK ARAF ATR BLK BRAF BTK CDK10 CDK14 CDK15 CDK17 CDK2 CDK3 CDK4 CDK5 CDK6 CDK7 CDK9 CDKL1 CDKL2 CDKL5 CHEK1 CHEK2 COQ8A CSK DAPK1 DAPK2 DAPK3 DDR1 EGFR ERBB2 ERBB3 ERBB4 FGFR1 FGFR2 FGFR3 FGFR4 FLT1 FLT3 FLT4 FRK HCK IGF1R INSRR ITK JAK2 JAK3 KDR LTK MAPK1 MAPK10 MAPK14 MAPK15 MAPK3 MAPK7 MAPK8 MAPK9 MAPKAPK2 MAPKAPK3 MATK NTRK1 NTRK2 NTRK3 PAK1 PKD1 PRKG1 PRKG2 PRKX PTK2 PTK2B RAF1 ROCK1 ROCK2 RPS6KA2 RPS6KA3 RPS6KA5 RPS6KL1 RYK SGK2 TBK1 TEC TXK YES1 ZAP70

Column: jciinsight-7-148717-s020.xlsx-Sheet1-Unnamed_22; jciinsight-7-148717-s020.xlsx-Sheet1-Unnamed_32
Caption: Supplemental data set 3
Genes (86): ALK ARAF ATR BLK BRAF BTK CDK10 CDK14 CDK15 CDK17 CDK2 CDK3 CDK4 CDK5 CDK6 CDK7 CDK9 CDKL1 CDKL2 CDKL5 CHEK1 CHEK2 COQ8A CSK DAPK1 DAPK2 DAPK3 DCLK1 DDR1 EGFR ERBB2 ERBB3 ERBB4 FGFR1 FGFR2 FGFR3 FGFR4 FLT1 FLT3 FLT4 FRK HCK IGF1R INSRR ITK JAK2 JAK3 KDR LTK MAPK1 MAPK10 MAPK14 MAPK15 MAPK3 MAPK7 MAPK8 MAPK9 MAPKAPK2 MAPKAPK3 MATK NTRK1 NTRK2 NTRK3 PAK1 PKD1 PRKG1 PRKG2 PRKX PTK2 PTK2B RAF1 ROCK1 ROCK2 RPS6KA2 RPS6KA3 RPS6KA5 RPS6KL1 RYK SGK1 SGK2 TBK1 TEC TEX14 TXK YES1 ZAP70

Column: jciinsight-7-148717-s020.xlsx-Sheet1-Unnamed_27
Caption: Supplemental data set 3
Genes (85): ALK ARAF ATR BLK BRAF BTK CDK10 CDK14 CDK15 CDK17 CDK2 CDK3 CDK4 CDK5 CDK6 CDK7 CDK9 CDKL1 CDKL2 CDKL5 CHEK1 CHEK2 COQ8A CSK DAPK1 DAPK2 DAPK3 DDR1 DYRK1A EGFR ERBB2 ERBB3 ERBB4 FGFR1 FGFR2 FGFR3 FGFR4 FLT1 FLT3 FLT4 FRK HCK IGF1R INSRR ITK JAK2 JAK3 KDR LTK MAPK1 MAPK10 MAPK14 MAPK15 MAPK3 MAPK7 MAPK8 MAPK9 MAPKAPK2 MAPKAPK3 MATK NTRK1 NTRK2 NTRK3 PAK1 PKD1 PRKG1 PRKG2 PRKX PTK2 PTK2B RAF1 ROCK1 ROCK2 RPS6KA2 RPS6KA3 RPS6KA5 RPS6KL1 RYK SGK2 TBK1 TEC TEX14 TXK YES1 ZAP70

Column: jciinsight-7-148717-s020.xlsx-Sheet1-Unnamed_37
Caption: Supplemental data set 3
Genes (83): ALK ARAF ATR BLK BRAF BTK CDK10 CDK14 CDK15 CDK17 CDK2 CDK3 CDK4 CDK5 CDK6 CDK7 CDK9 CDKL1 CDKL2 CDKL5 CHEK1 CHEK2 COQ8A CSK DAPK1 DAPK2 DAPK3 DDR1 EGFR ERBB2 ERBB3 ERBB4 FGFR1 FGFR2 FGFR3 FGFR4 FLT1 FLT3 FLT4 FRK HCK IGF1R INSRR ITK JAK2 KDR LTK MAPK1 MAPK10 MAPK14 MAPK15 MAPK3 MAPK7 MAPK8 MAPK9 MAPKAPK2 MAPKAPK3 MATK NTRK1 NTRK2 NTRK3 PAK1 PKD1 PRKG1 PRKG2 PRKX PTK2 PTK2B RAF1 ROCK1 ROCK2 RPS6KA2 RPS6KA3 RPS6KA5 RPS6KL1 RYK SGK2 TBK1 TEC TEX14 TXK YES1 ZAP70

Column: jciinsight-7-148717-s018.xlsx-DE_FastEMC-Unnamed_1; jciinsight-7-148717-s018.xlsx-DE_FastEMC-Unnamed_3; jciinsight-7-148717-s018.xlsx-DE_FastEMC-Unnamed_4
Caption: Supplemental data set 1
Genes (53): ALDH5A1 AMOTL1 ANTXR2 AP2B1 APLN C2orf66 CAP2 CCDC192 CLASP1 CLEC16A COG5 DDAH1 EFNA5 FIGN FLT4 FOXP1 HERPUD2 HIPK2 HR INHBB KNOP1 MARCHF1 MEMO1 MMP21 NIPBL NTM NUDT18 PDZRN4 PGM2L1 PKNOX2 PKP4 PUM3 PWWP2A PWWP3A RBM27 RBP7 RNF146 SAMD12 SAMD14 SCAPER SDHAF3 SFPQ SH3D19 SRRT STAG2 SYNPO2 SYT2 TRAPPC12 TRIM71 TTC9 WWOX ZNF318 ZNF541

Column: jciinsight-7-148717-s018.xlsx-DGCA-Unnamed_1; jciinsight-7-148717-s018.xlsx-DGCA-Unnamed_3; jciinsight-7-148717-s018.xlsx-DGCA-Unnamed_4
Caption: Supplemental data set 1
Genes (131): ACTL6A ADGRL3 ADORA1 AK8 AP1AR APLNR ARFGEF2 ARHGAP10 ARK2N BBS7 BRINP3 BSN CACNA1C CACNA1G CADPS CALB2 CCDC124 CCDC32 CCNA2 CD320 CDC27 CDK1 CDO1 CFAP410 CHPT1 CHRM3 CRIM1 CXXC4 DCDC2 DGLUCY DIS3L2 DLAT DPF1 EGR1 EXOC6B EXOSC9 FAM81A FBXW8 FES FHIP2B FOXP1 GNAQ GTF3C1 HLA-DMA HLA-DMB HPCA HS3ST4 IKBKE IRAG1 JHY KALRN KCNIP1 KLF8 LARGE1 LRBA MDGA1 ME3 MET MICAL2 MLLT10 MMADHC MYH10 MYH13 MYLK NCALD NEK6 NME5 NSD3 NTRK3 NUDCD3 NUMA1 OR5A1 OR5A2 PAK2 POMP PPARG PPFIA2 PPIL1 PPP1CA PPP1R12B PPP4R4 PRRT2 PTPN2 PTPRD RAB14 RAB32 RALGAPA2 RALGPS1 RAP1A RBM18 RBM19 RFX1 RNF4 RPL32 S1PR1 SALL1 SENP6 SF3A3 SHISA9 SHMT2 SLC35F4 SLC46A3 SLC6A17 SOAT2 SOBP SOCS3 SOHLH2 STARD10 STK38 STXBP3 SYNPR TCTN1 TMEM151B TMSB4X TNIK TPRA1 TRAF3IP2 TRIM71 TRPC4 UBR3 UBR4 USPL1 VPS54 WDPCP WDR5 WIPI2 ZC3H10 ZC3H3 ZFP92 ZKSCAN1 ZNF365
